Paper: PMC11646528
Gene lists read by software from the paper's tables and supplementary files (Rummagene). Names were converted to human gene symbols, whatever the organism studied; row order is not kept.

Column: JAH3-13-e034255-s001.pdf-10-GNAS
Genes (5): GNB1 PPM1D IDH1 JAK2 IDH2
